Paper: PMC6629355
Gene lists read by software from the paper's tables and supplementary files (Rummagene). Names were converted to human gene symbols, whatever the organism studied; row order is not kept.

Column: cm9-132-1322-s001.doc-0-Genes
Caption: Supplemental Digital Content
Genes (16): DUOX2, DUOXA2, FOXE1, GLIS3, IGSF1, IYD, NKX2-1, NKX2-5, PAX8, SLC26A4, SLC5A5, TG, THRA, TPO, TSHB, TSHR

Column: cm9-132-1322-s001.doc-0-Phenotype
Caption: Supplemental Digital Content
Genes (10): DUOX2, DUOXA2, IGSF1, IYD, NKX2-5, SLC26A4, SLC5A5, THRA, TPO, TSHR
